Gene lists read by software from the paper's tables and supplementary files (Rummagene). Names were converted to human gene symbols, whatever the organism studied; row order is not kept.

Genes (19): CCL11, CCL2, CCL3, CCL4, CCL5, CXCL10, CXCL8, IL10, IL13, IL15, IL17A, IL2, IL4, IL5, IL6, IL6R, IL7, IL9, VEGFA
Column: Table_2.docx-0-nVM_vs_MV; Table_2.docx-0-Discharge_vs_Death
Caption: changes in serum soluble mediator levels along the kinetic timeline (D1-6/D0) is presented in **Supplementary Table 2**  Click here for additional data file

Genes (20): CCL11, CCL2, CCL3, CCL4, CCL5, CXCL10, CXCL8, IL10, IL13, IL15, IL17A, IL2, IL4, IL5, IL6, IL6R, IL7, IL9, TNF, VEGFA
Column: Table_1.docx-0-COVID-19_vs_HC; Table_1.docx-0-nVM_vs_MV; Table_1.docx-0-Discharge_vs_Death
Caption: the performance indices of serum soluble mediators measured at baseline (D0) is presented in **Supplementary Table 1**  Click here for additional data file

Genes (15): CCL11, CCL2, CCL4, CCL5, CXCL8, IL13, IL15, IL17A, IL2, IL4, IL5, IL6R, IL7, IL9, VEGFA
Column: fimmu-13-1004023.nxml--Parameters
Caption: Death exhibited higher CXCL10 and IL-6 levels, in addition to lower IL-10 levels ( **Table 1**)  Panoramic profile of serum soluble mediators measured on hospital admission (D0) in SEVERE COVID-19 patients according to disease outcomeCXCL8CCL11CCL3CCL4CCL2CCL5CXCL10IL-1βIL-6TNF-αIL-12IFN-γIL-15IL-17IL-1RaIL-4IL-5IL-9IL-10IL-13FGF-basicPDGFVEGFG-CSFGM-CSFIL-2IL-7

Paper: PMC9701840
